Source: Rummagene, which extracts columns of genes from supplementary tables. Genes are given as human symbols even where the study used another organism, and not in the table's order.

Genes (124): ABRAXAS2, AFF2, AFF4, AHCTF1, ALMS1, AMD1, ANKRD12, ANKRD13A, ANKRD17, ANKRD36C, ANXA4, ARHGEF12, ATAD5, ATXN7, BACH1, BARD1, BPTF, C6orf136, CCDC66, CCNT1, CCT8, CDC123, CDC16, CDC27, CDC73, CHP1, CIT, CORO1C, DENND4C, DMXL1, DNM3, DOCK2, DTNBP1, DYNC2I1, EIF3A, EIF4G3, ERC1, EXOC6B, FGD3, FNIP1, GALK2, GMPS, GSE1, H2AZ2, HPS4, HPS5, IMPA1, IRAG2, ITGAV, JARID2, KHDRBS1, LCOR, LIMS1, LMBR1, LRBA, MAN1A2, MAP3K5, MAPK9, MARK3, MBTD1, MCU, MED12L, MICU1, MIX23, MRC2, MTDH, MYCBP2, NAA38, NANS, NEK1, NFAT5, NSUN2, PEX1, PHKB, PIK3CB, PNPT1, PPP4R3A, PRRC2B, PTPRA, QTMAN, RAB2A, RAB3GAP2, RAP1B, RBM5, RFC1, RSU1, SCAF11, SEC16A, SELENOI, SETD2, SH3GLB1, SHOC2, SLAIN2, SLC31A1, SLC38A2, SLMAP, SLTM, SMARCA5, SMC1A, SNX13, ST8SIA4, STK40, STON2, TBC1D9B, TCEANC, TCTN2, TGFB1, TM9SF3, TOP1, TTC3, TUBGCP4, UBAC2, UBAP2, USP45, VPS13B, VRK1, WBP1L, XPO1, YEATS2, ZCCHC2, ZEB1, ZNF138, ZNF148, ZSWIM6
Column: ACEL-17-na-s004.xlsx-circRNA-gene_name
Caption: found 133 circRNAs with >3 reads total in serum (Figure 5a,b; Supporting Information Table **S6**)  Click here for additional data file

Genes (112): ABRAXAS2, AFF2, AFF4, AHCTF1, ALMS1, AMD1, ANKRD12, ANKRD13A, ANKRD17, ANKRD36C, ANXA4, ARHGEF12, ATXN7, BACH1, BARD1, BPTF, CCDC66, CCNT1, CDC16, CDC27, CDC73, CIT, CORO1C, DENND4C, DMXL1, DNM3, DTNBP1, DYNC2I1, EIF3A, EIF4G3, ERC1, EXOC6B, FGD3, GALK2, GMPS, GSE1, H2AZ2, HPS4, HPS5, IRAG2, ITGAV, JARID2, KHDRBS1, LCOR, LIMS1, LMBR1, LRBA, MAN1A2, MAP3K5, MAPK9, MARK3, MBTD1, MCU, MED12L, MICU1, MIX23, MRC2, MTDH, MYCBP2, NAA38, NEK1, NSUN2, PEX1, PHKB, PIK3CB, PNPT1, PPP4R3A, PRRC2B, PTPRA, QTMAN, RAB2A, RAB3GAP2, RAP1B, RBM5, RFC1, RSU1, SCAF11, SELENOI, SETD2, SH3GLB1, SHOC2, SLAIN2, SLC31A1, SLMAP, SLTM, SMARCA5, SMC1A, SNX13, ST8SIA4, STK40, STON2, TBC1D9B, TCTN2, TGFB1, TM9SF3, TOP1, TTC3, TUBGCP4, UBAC2, UBAP2, USP45, VN1R1, VPS13B, VRK1, WBP1L, XPO1, YEATS2, ZCCHC2, ZEB1, ZNF138, ZNF148, ZSWIM6
Column: ACEL-17-na-s004.xlsx-circRNA-circbase_Gene_Symbol
Caption: found 133 circRNAs with >3 reads total in serum (Figure 5a,b; Supporting Information Table **S6**)  Click here for additional data file

Paper: PMC6052399
